Gene lists read by software from the paper's tables and supplementary files (Rummagene). Names were converted to human gene symbols, whatever the organism studied; row order is not kept.

Genes (54): ADNP, AFG2A, AIPL1, ANKRD11, ARMC9, ATRX, BPTF, COL1A1, CTCF, DNMT3A, EEF1A2, FLNA, GNB2, GRIN2A, HDAC8, IQSEC2, KIDINS220, KMT2E, MBD5, MED13L, MYCN, NAA15, NEB, NF1, NFIX, NGLY1, NRXN1, OPHN1, PACS1, PBX1, POLR1C, POU3F3, PPP2R5D, PTCHD1, PTEN, PTPN11, SCN2A, SETD5, SHANK2, SHH, SLC13A5, SLC6A1, SMARCA4, SOX11, SRCAP, SYN1, TAOK1, TBX4, TCF12, TCF20, TRIP12, WDFY3, YWHAG, ZC4H2
Column: main.nxml-Table_2-Gene_1

Genes (52): ANKRD11, ASH1L, BRIP1, CBL, CC2D2A, CDK13, CHD2, CHD3, COL1A1, COL4A3, DCX, DMD, DYNC1H1, EBF3, EHMT1, FBN2, FGFR3, HSPG2, IQSEC2, ITPR1, LZTR1, MAN1B1, MED13, NAA15, NF1, NRXN1, PAX8, PDHA1, PPP2R5D, PRMT7, PTEN, QRICH1, RAD21, RAF1, SAMHD1, SETD1B, SETD5, SIN3A, SLC4A1, SLC6A1, SMARCA2, SMC1A, STAG1, STS, SYNGAP1, TAB2, TBL1XR1, TNFRSF13B, TRIP12, TSHR, ZBTB20, ZEB2
Column: main.nxml-Table_2-Gene_2

Genes (1412): AAAS, AASS, ABCB11, ABCB7, ABCC6, ABCC9, ABCD1, ABCD4, ABHD5, ABL1, ACAD9, ACADM, ACADS, ACADVL, ACAN, ACAT1, ACBD5, ACO2, ACOX1, ACP5, ACSL4, ACTA2, ACTB, ACTG1, ACVR1, ACY1, ADA, ADAMTS18, ADAR, ADGRG1, ADNP, ADSL, AFF2, AFF3, AFG2A, AGA, AGK, AGL, AGPS, AGXT, AHDC1, AHI1, AIMP1, AIPL1, AIRE, AK2, AKR1D1, AKT1, AKT3, ALDH18A1, ALDH1A3, ALDH3A2, ALDH4A1, ALDH5A1, ALDH7A1, ALDOA, ALG11, ALG13, ALMS1, ALPL, ALS2, ALX1, ALX3, AMER1, AMT, ANAPC1, ANKH, ANKRD11, ANKRD26, AP3B2, AP4B1, AP4E1, AP4M1, AP4S1, APTX, AR, ARCN1, ARFGEF2, ARG1, ARHGAP31, ARHGEF9, ARID1A, ARID1B, ARID2, ARL6, ARMC9, ARSA, ARSB, ARSL, ARX, ASAH1, ASH1L, ASL, ASPA, ASPM, ASXL1, ASXL2, ASXL3, ATAD3A, ATIC, ATM, ATN1, ATP1A2, ATP1A3, ATP5F1D, ATP6V0A1, ATP6V1A, ATP6V1B1, ATP6V1E1, ATP7A, ATP8B1, ATR, ATRX, AUH, AUTS2, B3GALNT2, B3GALT6, B4GALT7, BANF1, BBS1, BBS10, BBS12, BBS2, BBS4, BBS5, BBS7, BBS9, BCAP31, BCKDHA, BCKDHB, BCL11A, BCOR, BCS1L, BFSP2, BGN, BHLHA9, BIN1, BLM, BLOC1S6, BLTP1, BMP2, BMP4, BMPER, BMPR1B, BOLA3, BPNT2, BPTF, BRAF, BRAT1, BRCA2, BRD4, BRF1, BRIP1, BRPF1, BRWD3, BSND, BTD, BUB1B, C12orf57, C1QBP, CA2, CA8, CACNA1A, CACNA1C, CACNA1D, CACNA1E, CAD, CAMK2A, CAMK2B, CAMTA1, CANT1, CARS2, CASK, CBL, CBS, CC2D1A, CC2D2A, CCBE1, CCDC78, CCDC8, CCDC88C, CCND2, CD151, CDC45, CDC6, CDH1, CDH23, CDH3, CDK13, CDK5RAP2, CDK8, CDKL5, CDKN1C, CDON, CDT1, CENPF, CEP135, CEP152, CEP290, CEP41, CEP57, CERT1, CFAP300, CFAP410, CFAP418, CFL2, CHAMP1, CHD1, CHD2, CHD3, CHD4, CHD7, CHD8, CHM, CHMP1A, CHRDL1, CHRNA1, CHRNA4, CHRNG, CHST14, CHST3, CHSY1, CHUK, CIB2, CIC, CISD2, CIT, CKAP2L, CLCN4, CLCN7, CLCNKB, CLDN19, CLN3, CLN5, CLN6, CLN8, CLPB, CLTC, CNKSR2, CNNM2, CNOT1, CNOT3, CNPY3, CNTNAP1, CNTNAP2, COA8, COG4, COL10A1, COL11A1, COL11A2, COL18A1, COL1A1, COL2A1, COL4A1, COL4A3, COL4A4, COL6A3, COL9A1, COL9A2, COL9A3, COLEC10, COLEC11, COQ8A, COQ9, COX10, COX15, COX6B1, COX7B, CPAMD8, CPAP, CPLANE1, CPS1, CRB1, CRB2, CREBBP, CRPPA, CRX, CRYBA1, CRYBB1, CRYBB2, CRYBB3, CRYGC, CSTA, CSTB, CTC1, CTCF, CTDP1, CTNNA2, CTNNB1, CTNND1, CTNND2, CTNS, CTSA, CTSD, CTSK, CUL4B, CUL7, CUX2, CWC27, CYFIP2, CYP1B1, CYP27A1, CYP2U1, DAG1, DARS2, DBT, DCC, DCX, DDB2, DDC, DDHD1, DDHD2, DDOST, DDR2, DDX11, DDX3X, DDX6, DEAF1, DENND5A, DHCR7, DHDDS, DHFR, DHODH, DHTKD1, DHX30, DIS3L2, DLAT, DLD, DLG4, DLL3, DLL4, DMD, DMP1, DMPK, DNAAF11, DNAAF19, DNAAF3, DNAAF5, DNAAF6, DNAH5, DNAJC12, DNM1, DNMT3A, DNMT3B, DOCK6, DOCK8, DOLK, DPAGT1, DPF2, DPM1, DPM3, DRC1, DSP, DSPP, DSTYK, DVL1, DVL3, DYM, DYNC1H1, DYNC2H1, DYRK1A, EBF3, EBP, ECEL1, EDA, EDNRB, EED, EEF1A2, EFNB1, EFTUD2, EGR2, EHMT1, EIF2AK3, EIF2S3, EIF3F, ELAC2, ELMO2, ELN, ELOVL4, ENPP1, EP300, EPG5, EPRS1, ERBB3, ERCC2, ERCC3, ERCC4, ERCC5, ERCC6, ERCC8, ERF, ESCO2, ETFA, ETFB, ETFDH, ETHE1, EVC, EVC2, EXOSC3, EXOSC9, EXT1, EXT2, EXTL3, EYA1, EZH2, FAH, FAM111A, FAM161A, FAM20A, FAM20C, FANCA, FANCC, FANCD2, FANCE, FAR1, FARS2, FBN1, FBN2, FBP1, FBXO11, FGD1, FGF10, FGF12, FGF14, FGF3, FGF9, FGFR1, FGFR2, FGFR3, FH, FHL1, FIG4, FKRP, FKTN, FLNA, FLNB, FLT4, FLVCR1, FLVCR2, FMR1, FN1, FOLR1, FOXC1, FOXC2, FOXE1, FOXE3, FOXF1, FOXG1, FOXL2, FOXN1, FOXP1, FOXP2, FOXP3, FOXRED1, FRAS1, FREM1, FREM2, FRMPD4, FTCD, FTL, FTSJ1, FUCA1, FUT8, FZD5, FZD6, GAA, GABRA1, GABRB2, GABRB3, GABRG2, GALC, GALE, GALK1, GALNS, GALT, GAMT, GAN, GATA2, GATA3, GATA4, GATA6, GATAD2B, GATM, GBA1, GCDH, GCH1, GDF1, GDF5, GDF6, GFAP, GFM1, GHR, GJA1, GJA3, GJA8, GJB3, GJC2, GK, GLB1, GLDC, GLDN, GLE1, GLI2, GLI3, GLIS2, GLIS3, GLMN, GLUD1, GLUL, GM2A, GMNN, GNA14, GNAI1, GNAI3, GNAO1, GNAS, GNB1, GNB2, GNPAT, GNPTAB, GNPTG, GNS, GORAB, GPAA1, GPC3, GPC6, GPX4, GRIA2, GRIA3, GRIK2, GRIN2A, GRIN2B, GRIN2D, GRM1, GRM6, GTF2H5, GUCY2C, GUSB, GZF1, H1-4, H3-3A, H4C3, HACE1, HADH, HADHA, HAX1, HCCS, HCFC1, HDAC4, HDAC8, HECW2, HEXA, HEXB, HGSNAT, HIBCH, HINT1, HIVEP2, HK1, HMGCL, HMX1, HNF1B, HNF4A, HNRNPH2, HNRNPK, HNRNPU, HOXA1, HOXA13, HOXB1, HOXC13, HOXD13, HPD, HPGD, HPRT1, HPS1, HPSE2, HR, HRAS, HSD17B10, HSD17B4, HSD3B7, HSF4, HSPD1, HSPG2, HUWE1, HYAL1, HYCC1, HYDIN, HYLS1, IARS1, IDS, IDUA, IFIH1, IFITM5, IFT122, IFT140, IFT43, IFT80, IGF1, IGF1R, IGF2, IGFBP7, IGHMBP2, IGSF1, IHH, IKBKG, IL11RA, IL1RAPL1, INPP5E, INPP5K, INPPL1, IQSEC2, IRF2BPL, IRF6, IRX5, ITCH, ITGA3, ITGA7, ITGA8, ITPR1, IVD, JAK3, JAM3, KANSL1, KARS1, KAT6A, KAT6B, KATNB1, KBTBD13, KCNB1, KCNC1, KCNC3, KCND3, KCNE1, KCNH1, KCNJ10, KCNJ6, KCNJ8, KCNMA1, KCNQ1, KCNQ2, KCNQ3, KCNQ5, KCNT1, KCTD7, KDM1A, KDM3B, KDM5B, KDM5C, KDM6A, KIAA0586, KIDINS220, KIF11, KIF14, KIF1A, KIF22, KIF5C, KIF7, KIFBP, KIT, KLF1, KLHL40, KMT2A, KMT2B, KMT2C, KMT2D, KMT2E, KMT5B, KPTN, KRAS, KRIT1, L1CAM, L2HGDH, LAMA1, LAMA2, LAMB1, LAMC3, LAMP2, LARGE1, LARP7, LBR, LEMD3, LFNG, LGI4, LHX3, LIAS, LIFR, LIG4, LINGO1, LINS1, LIPN, LIPT1, LIPT2, LMBRD1, LMNA, LMX1B, LONP1, LRAT, LRBA, LRIG2, LRIT3, LRP2, LRP4, LRP5, LRPPRC, LTBP2, LTBP3, LYST, LZTR1, MAB21L1, MAB21L2, MAF, MAFB, MAGEL2, MAMLD1, MAN1B1, MAN2B1, MANBA, MAOA, MAP2K1, MAP2K2, MAP3K1, MAP3K7, MASP1, MAT1A, MATN3, MBD5, MBOAT7, MC2R, MCCC1, MCCC2, MCEE, MCOLN1, MCPH1, MDH2, MECOM, MECP2, MECR, MED12, MED13, MED13L, MED17, MEF2C, MEGF10, MEGF8, MEIS2, MEOX1, MESP2, MFRP, MFSD8, MGAT2, MGP, MID1, MITF, MKKS, MKS1, MLC1, MMAA, MMAB, MMACHC, MMADHC, MMP13, MMP21, MMUT, MN1, MNX1, MOCS2, MOGS, MORC2, MPI, MPLKIP, MPV17, MRE11, MRPS2, MRPS22, MRPS34, MSL3, MSX1, MSX2, MTHFR, MTM1, MTO1, MTOR, MTR, MTRFR, MTRR, MYCN, MYF5, MYH3, MYH9, MYLK, MYO5A, MYO5B, MYO7A, MYOCD, MYPN, MYRF, MYT1L, NAA10, NAA15, NACC1, NAGA, NAGLU, NAGS, NALCN, NANS, NAXD, NAXE, NBAS, NBEA, NBN, NDE1, NDP, NDUFA1, NDUFA10, NDUFAF2, NDUFB8, NDUFS1, NDUFS4, NDUFS7, NDUFS8, NDUFV1, NEB, NECTIN4, NEDD4L, NEK1, NEK8, NEU1, NEXMIF, NF1, NFE2L2, NFIA, NFIB, NFIX, NFU1, NGLY1, NHP2, NHS, NIPBL, NKX2-1, NKX2-5, NKX3-2, NKX6-2, NMNAT1, NOG, NONO, NOTCH1, NOTCH2, NOVA2, NPC1, NPC2, NPHP1, NPHP3, NPHP4, NPHS1, NPHS2, NR2F1, NR2F2, NRAS, NRXN1, NRXN2, NSD1, NSD2, NSDHL, NSUN2, NT5C3A, NTRK1, NTRK2, NUBPL, NUP62, NUS1, NYX, OBSL1, OCRL, ODAD1, ODAD4, OFD1, OPHN1, ORC1, ORC4, ORC6, OSGEP, OTC, OTOGL, OTUD6B, OTULIN, OTX2, OXCT1, P3H1, P4HB, PACS1, PACS2, PAFAH1B1, PAH, PAK1, PAK3, PALB2, PAPSS2, PAX2, PAX3, PAX6, PAX8, PBX1, PC, PCARE, PCBD1, PCCA, PCCB, PCDH19, PCGF2, PCNT, PCYT1A, PCYT2, PDCD10, PDE4D, PDE6G, PDE6H, PDGFRB, PDHA1, PDHX, PDSS1, PDSS2, PEPD, PET100, PEX1, PEX10, PEX11B, PEX12, PEX13, PEX14, PEX16, PEX19, PEX2, PEX26, PEX3, PEX5, PEX6, PEX7, PGAP1, PGAP3, PGK1, PGM1, PHACTR1, PHF21A, PHF6, PHF8, PHGDH, PHIP, PHOX2B, PIEZO2, PIGA, PIGL, PIGN, PIGO, PIGT, PIGV, PIK3CA, PIK3R1, PIK3R2, PITX1, PITX2, PITX3, PKD1L1, PKHD1, PLA2G6, PLAA, PLCB1, PLCB4, PLCE1, PLEC, PLOD1, PLOD2, PLP1, PLPBP, PMM2, PMPCB, PMS2, PNKP, PNPLA2, PNPT1, POC1A, POGZ, POLA1, POLD1, POLG, POLR1C, POLR1D, POLR2A, POLR3A, POLR3B, POMGNT1, POMGNT2, POMT1, POMT2, PORCN, POU1F1, POU3F3, PPA2, PPM1D, PPP1CB, PPP2R1A, PPP2R5D, PPP3CA, PQBP1, PRDM12, PREPL, PRKAR1A, PRKD1, PRMT7, PROP1, PRPS1, PRR12, PRRT2, PRSS12, PRSS56, PRUNE1, PSAP, PSAT1, PSMB8, PSPH, PTCH1, PTCHD1, PTDSS1, PTEN, PTH, PTH1R, PTHLH, PTPN11, PTPN14, PTS, PUF60, PURA, PYCR1, PYGL, PYROXD1, QDPR, QRICH1, RAB11A, RAB11B, RAB18, RAB23, RAB39B, RAB3GAP1, RAB3GAP2, RAC1, RAC3, RAD21, RAD51C, RAF1, RAI1, RAPSN, RARB, RARS2, RAX, RBM10, RBM8A, RBPJ, RECQL4, RELN, RERE, RET, RETREG1, RFT1, RFX6, RHOBTB2, RIN2, RIPK4, RIT1, RLIM, RMND1, RNASEH2A, RNASEH2B, RNASEH2C, RNASET2, ROBO3, ROGDI, ROR2, RORA, RPGRIP1, RPGRIP1L, RPL11, RPS23, RPS6KA3, RRM2B, RSPO2, RSPO4, RTTN, RUNX2, RXYLT1, RYR1, SACS, SALL1, SALL4, SAMD9, SAMHD1, SATB1, SATB2, SC5D, SCARF2, SCN1A, SCN1B, SCN2A, SCN4A, SCN8A, SCO1, SCO2, SCYL1, SDCCAG8, SDHA, SDHAF1, SEC23B, SECISBP2, SELENOI, SEPSECS, SET, SETBP1, SETD1A, SETD1B, SETD2, SETD5, SF3B4, SGSH, SH3PXD2B, SHANK1, SHANK2, SHANK3, SHH, SHOC2, SHOX, SIAH1, SIL1, SIM1, SIN3A, SIX1, SIX3, SIX5, SKI, SKIC3, SLC10A7, SLC12A5, SLC12A6, SLC13A5, SLC16A2, SLC17A5, SLC19A3, SLC1A2, SLC22A5, SLC25A15, SLC25A20, SLC25A24, SLC25A38, SLC25A4, SLC26A2, SLC2A1, SLC2A10, SLC2A2, SLC35A1, SLC35A2, SLC35C1, SLC35D1, SLC37A4, SLC39A13, SLC39A8, SLC45A1, SLC46A1, SLC4A1, SLC4A11, SLC4A4, SLC52A2, SLC52A3, SLC5A5, SLC5A7, SLC6A1, SLC6A5, SLC6A8, SLC6A9, SLC9A6, SLX4, SMAD4, SMARCA2, SMARCA4, SMARCAL1, SMARCB1, SMARCC2, SMARCE1, SMC1A, SMC3, SMCHD1, SMOC1, SMOC2, SMPD1, SMS, SNAP25, SNAP29, SNRPE, SON, SOS1, SOX10, SOX11, SOX17, SOX2, SOX3, SOX4, SOX5, SOX6, SOX9, SPECC1L, SPG11, SPOP, SPR, SPRED1, SPTAN1, SPTBN2, SPTLC2, SRCAP, SRD5A3, SRP54, SRY, ST14, ST3GAL3, ST3GAL5, STAG1, STAG2, STAR, STAT5B, STIL, STN1, STRA6, STS, STX1B, STXBP1, SUFU, SUMF1, SURF1, SUZ12, SYN1, SYNE1, SYNGAP1, SYP, SYT1, TAB2, TAC3, TACO1, TACR3, TAF1, TAF13, TAFAZZIN, TANGO2, TAOK1, TAT, TBC1D20, TBC1D23, TBC1D24, TBCD, TBCE, TBCK, TBL1XR1, TBX1, TBX18, TBX20, TBX3, TBX4, TBX5, TBXAS1, TCF12, TCF20, TCF4, TCOF1, TCTN3, TECPR2, TEK, TELO2, TET3, TFAP2A, TFAP2B, TFE3, TGFB1, TGFB2, TGFBR1, TGIF1, TH, THAP1, THOC6, THRA, TIMM8A, TLK2, TMCO1, TMEM126B, TMEM165, TMEM216, TMEM237, TMEM260, TMEM67, TMEM70, TMPRSS6, TMTC3, TMX2, TNFRSF13B, TOE1, TP63, TPM2, TPP1, TRAF7, TRAIP, TRAPPC12, TRAPPC2, TRAPPC9, TREX1, TRIM32, TRIM37, TRIO, TRIP11, TRIP12, TRIP13, TRMT10A, TRPM1, TRPS1, TRPV3, TRPV4, TRRAP, TSC1, TSC2, TSEN15, TSHB, TSHR, TSPAN7, TTC19, TTC7A, TTC8, TUBA1A, TUBA8, TUBB, TUBB2B, TUBB3, TUBB4A, TUBG1, TUBGCP6, TUFM, TUSC3, TWIST1, TWIST2, TXNL4A, TYR, TYRP1, U2AF2, UBA5, UBE2A, UBE3A, UBE3B, UBR1, UBTF, UFC1, UFM1, UGT1A1, UMPS, UNC80, UPF3B, UROC1, UROS, USB1, USP18, USP27X, USP7, USP9X, VDR, VIPAS39, VLDLR, VMA22, VPS13B, VPS53, VRK1, VSX2, WAC, WDFY3, WDPCP, WDR19, WDR26, WDR35, WDR37, WDR45, WDR62, WFS1, WNT10B, WNT3, WNT4, WNT5A, WNT7A, WRAP53, WT1, WWOX, XPA, XPC, XYLT2, YAP1, YWHAG, YY1, ZBTB18, ZBTB20, ZC4H2, ZDHHC9, ZEB2, ZFP57, ZFYVE26, ZIC2, ZMIZ1, ZMPSTE24, ZMYM2, ZMYND11, ZNF292, ZNF462, ZNF711, ZNF750, ZSWIM6
Column: mmc1.xlsx-Sheet1-gene

Paper: PMC11568748
